Paper: PMC12368294
Source: Rummagene, which extracts columns of genes from supplementary tables. Genes are given as human symbols even where the study used another organism, and not in the table's order.

Column: main.nxml-Table_3-Protein_ID
Genes (34): ADGRB1, ALDH1A1, ANXA7, BST1, CD63, CHGA, DDAH1, DLD, EPHA4, FAM3C, GSPT1, HS6ST3, LGALS1, LUC7L2, LUZP2, MCEE, MDK, MMP2, MT1F, NPDC1, NTRK2, NXT1, PCNP, PI16, PLTP, PNOC, RAB8B, RDX, SCG2, SLC19A1, SORT1, SUSD5, THY1, TPD52L2

Column: mmc1.docx-1-Protein_name
Genes (32): ALDH1A1, APLP1, BASP1, CBLN4, CCK, CHGA, CP, CSF1R, EPHA4, F5, FAM3C, HS6ST3, LGALS1, LTBP4, MMP17, MMP2, NPDC1, OMD, PI16, PLTP, PTPRN, SCG2, SCN3B, SERPINA1, SERPINC1, SHBG, SORT1, SPP1, SUSD5, THY1, VGF, VSTM2A

Column: mmc1.docx-2-Protein_name
Genes (29): ALDH1A1, APLP1, BASP1, CBLN4, CCK, CHGA, CP, CSF1R, EPHA4, FAM3C, HS6ST3, LGALS1, LTBP4, MMP2, NPDC1, OMD, PI16, PLTP, SCG2, SCN3B, SERPINA1, SERPINC1, SHBG, SORT1, SPP1, SUSD5, THY1, VGF, VSTM2A

Column: mmc1.docx-3-Unnamed_0
Genes (8): CCK, EPHA4, FAM3C, OMD, PI16, SCG2, VGF, VSTM2A

Column: mmc2.xlsx-Normalized-Unnamed_1
Genes (1358): A1BG, A2M, A4GALT, AARS1, ABCA2, ABI3BP, ACE, ACHE, ACP2, ACP6, ACTB, ACTN4, ACVR1B, ACYP1, ACYP2, ADA2, ADAM10, ADAM11, ADAM15, ADAM17, ADAM22, ADAM23, ADAM28, ADAM9, ADAMDEC1, ADAMTS1, ADAMTS2, ADAMTS3, ADAMTS4, ADAMTS8, ADAMTSL2, ADAMTSL3, ADAMTSL4, ADGRB1, ADGRB2, ADGRB3, ADGRG1, ADGRL1, ADGRL3, ADM, AEBP1, AFM, AGA, AGRN, AGT, AHNAK, AJAP1, AK1, AKR1A1, AKR1B1, ALB, ALCAM, ALDH1A1, ALDOA, ALDOC, AMBP, AMPH, ANG, ANGPTL1, ANGPTL2, ANGPTL4, ANGPTL7, ANPEP, ANTXR1, ANXA1, ANXA5, AOC3, AP1B1, AP2A2, AP2B1, APCS, APLP1, APLP2, APMAP, APOA1, APOA2, APOA4, APOB, APOC1, APOC3, APOD, APOE, APOF, APOH, APOL1, APOM, APP, ARHGDIB, ARMH4, ARSA, ARSG, ART3, ASAH1, ASPH, ASTN1, ASTN2, ATF6B, ATOX1, ATP1A1, ATP1A2, ATP1A3, ATP1B1, ATP1B2, ATP6AP1, ATP6AP2, ATRN, ATRNL1, AVP, AXL, AZGP1, B3GALNT1, B3GAT3, B3GNT2, B3GNT9, B4GALNT1, B4GALT1, B4GAT1, BACE1, BASP1, BCAM, BCAN, BCHE, BGN, BLMH, BMP1, BMP7, BMPR2, BOC, BPNT2, BSG, BST1, BTD, BTN2A1, C1GALT1, C1QA, C1QB, C1QC, C1QL1, C1QL3, C1QTNF4, C1R, C1RL, C1S, C1orf56, C2, C3, C4A, C4B, C4BPA, C4BPB, C4B_2, C5, C6, C7, C8A, C8B, C8G, C9, CA1, CA10, CA11, CA14, CA4, CACHD1, CACNA2D1, CACNA2D2, CACNA2D3, CADM2, CADM3, CADM4, CALB1, CALB2, CALM2, CALR, CALU, CALY, CAMK2A, CAMK2B, CAMK2G, CANT1, CANX, CAPG, CARTPT, CASP14, CAST, CAT, CBLN1, CBLN2, CBLN3, CBLN4, CBR1, CCDC126, CCER2, CCK, CCN2, CCN3, CCN5, CD109, CD14, CD163, CD200, CD248, CD300A, CD320, CD33, CD44, CD46, CD58, CD59, CD5L, CD83, CD84, CD9, CD93, CD99L2, CDH10, CDH11, CDH12, CDH13, CDH15, CDH18, CDH19, CDH2, CDH20, CDH22, CDH3, CDH4, CDH5, CDH6, CDH7, CDH8, CDH9, CDHR1, CEL, CELSR2, CEMIP, CETP, CFD, CFH, CFHR1, CFHR2, CFHR4, CFI, CFL1, CFL2, CFP, CGREF1, CHAD, CHGA, CHGB, CHI3L1, CHI3L2, CHID1, CHIT1, CHL1, CHPF, CHRD, CHRDL1, CHST1, CHST10, CHST12, CHST15, CHST3, CHST8, CKB, CKMT1A, CKMT1B, CLEC11A, CLEC3B, CLIC1, CLIC4, CLMP, CLN5, CLSTN1, CLSTN2, CLSTN3, CLU, CLUL1, CNDP1, CNDP2, CNPY3, CNTFR, CNTN1, CNTN2, CNTN3, CNTN4, CNTN5, CNTN6, CNTNAP2, CNTNAP4, CNTNAP5, COCH, COL11A1, COL12A1, COL14A1, COL15A1, COL16A1, COL18A1, COL1A1, COL1A2, COL21A1, COL23A1, COL28A1, COL3A1, COL4A1, COL4A2, COL5A1, COL5A2, COL6A1, COL6A2, COL6A3, COLEC11, COLEC12, COMP, CORO1A, COTL1, CP, CPA4, CPAMD8, CPB1, CPB2, CPD, CPE, CPLX2, CPM, CPN1, CPN2, CPPED1, CPQ, CPVL, CPXM1, CPXM2, CRABP1, CRB2, CRELD1, CRELD2, CRHBP, CRIM1, CRIP2, CRISP3, CRTAC1, CRYM, CRYZ, CSF1, CSF1R, CSF2RA, CSMD1, CSPG4, CSPG5, CSRP1, CST3, CST6, CSTA, CSTB, CTBS, CTHRC1, CTSA, CTSB, CTSC, CTSF, CTSH, CTSL, CTSO, CTSS, CTSZ, CUTA, CX3CL1, CXADR, CXCL12, CXCL16, CYCS, CYRIB, CYTL1, DAG1, DBI, DCBLD2, DCC, DCD, DCHS1, DCN, DDAH1, DDAH2, DDB1, DDR1, DDR2, DDRGK1, DGCR2, DIPK1C, DIPK2B, DISP3, DLD, DLK2, DLST, DMKN, DNAJC3, DNASE1L1, DNASE2, DNER, DPEP2, DPP3, DPP6, DPP7, DPT, DRAXIN, DSC1, DSC2, DSC3, DSCAM, DSCAML1, DSG1, DSG2, DSP, DSTN, DYNLL2, ECM1, ECM2, ECRG4, EDA2R, EDIL3, EDN3, EEF2, EFCAB14, EFEMP1, EFEMP2, EFNA1, EFNA3, EFNA5, EFNB1, EFNB2, EFNB3, EGFLAM, EGFR, EMILIN1, EMILIN2, EMILIN3, ENDOD1, ENO1, ENO2, ENOPH1, ENPP2, ENPP4, ENPP5, ENPP6, ENTPD6, EPB41L2, EPDR1, EPHA10, EPHA4, EPHA5, EPHA7, EPHB2, EPHB3, ERAP1, ERAP2, ERBB3, ERBB4, ERP44, ESAM, ESD, EXT1, EXT2, EXTL2, EXTL3, EZR, F10, F11, F12, F13A1, F13B, F2, F5, F9, FABP1, FABP3, FABP4, FABP5, FABP7, FAIM2, FAM171A1, FAM20A, FAM20B, FAM20C, FAM234B, FAM3A, FAM3C, FAT2, FAT3, FBLN1, FBLN2, FBLN5, FBLN7, FBN1, FBXO2, FCGBP, FCN3, FDPS, FETUB, FGA, FGB, FGFBP2, FGFR1, FGFR2, FGL2, FIBIN, FKBP2, FKBP4, FKRP, FLNA, FLNC, FLRT1, FLRT3, FMOD, FN1, FOLR1, FOLR2, FRAS1, FREM2, FRRS1L, FRZB, FSCN1, FSTL1, FSTL3, FSTL4, FSTL5, FTH1, FTL, FUCA1, FUCA2, FUT8, FZD1, GAA, GABARAPL2, GAL3ST4, GALC, GALNS, GALNT1, GALNT10, GALNT11, GALNT13, GALNT15, GALNT16, GALNT17, GALNT18, GALNT2, GALNT5, GALNT6, GALNT7, GANAB, GAP43, GAPDH, GAS1, GAS6, GASK1A, GASK1B, GBA1, GC, GDA, GDF10, GDF11, GDF15, GDI1, GDI2, GFRA1, GFRA2, GFRA3, GGCT, GGH, GGT7, GINM1, GLA, GLB1, GLCE, GLG1, GLIPR2, GLO1, GLRX, GM2A, GMFB, GNPDA2, GNPTG, GOLIM4, GOLM1, GOLM2, GOT1, GOT2, GPC1, GPC4, GPC5, GPC6, GPI, GPLD1, GPNMB, GPR158, GPR37, GPR37L1, GPX3, GRB2, GRIA2, GRIA4, GRID2, GRN, GSR, GSS, GSTO1, GXYLT1, H6PD, HABP2, HAGH, HAPLN2, HAPLN4, HAVCR2, HDHD2, HEBP2, HEG1, HEPACAM, HEXB, HK1, HLA-DRA, HLA-E, HMCN1, HP, HPR, HPRT1, HPX, HRG, HS6ST1, HS6ST3, HSP90AA1, HSP90AB1, HSP90B1, HSPA13, HSPA1B, HSPA2, HSPA4, HSPA5, HSPA8, HSPB1, HSPE1, HSPG2, HTRA1, HYAL1, HYOU1, ICAM1, ICAM2, ICAM5, ICOSLG, IDH1, IDS, IDUA, IFI30, IFNAR1, IFNAR2, IGF1, IGF2R, IGFALS, IGFBP2, IGFBP3, IGFBP4, IGFBP5, IGFBP6, IGFBP7, IGFBPL1, IGLL1, IGLL5, IGLON5, IGSF1, IGSF21, IGSF8, IL1RAP, IL1RAPL1, IL6R, IL6ST, IMPA1, ISLR, ISLR2, ITGB1, ITGB2, ITGB4, ITGBL1, ITIH1, ITIH2, ITIH3, ITIH5, ITM2B, ITM2C, JAG1, JAM2, JAM3, JCHAIN, KCTD12, KDR, KIAA0319, KIAA0319L, KIAA1549L, KIT, KLK10, KLK11, KLK6, KLK7, KLKB1, KNG1, KRT1, KRT10, KRT14, KRT16, KRT17, KRT2, KRT5, KRT6A, KRT77, L1CAM, LAIR1, LAMA4, LAMA5, LAMB1, LAMB2, LAMC1, LAMC3, LAMP1, LAMP2, LAMP5, LASP1, LBP, LCAT, LCP1, LDHA, LDHB, LDLR, LEAP2, LFNG, LGALS1, LGALS3, LGALS3BP, LGI1, LGMN, LHPP, LILRB4, LINGO1, LINGO2, LINGO3, LIPA, LMAN1, LNPEP, LOXL1, LRFN2, LRG1, LRIG1, LRIG2, LRP1, LRP11, LRP1B, LRP2, LRP4, LRP8, LRRC4, LRRC4B, LRRN1, LRRTM2, LRTM2, LSR, LTA4H, LTBP1, LTBP2, LTBP3, LTBP4, LUM, LUZP2, LY6H, LY75, LYNX1, LYPD1, LYVE1, MAG, MAMDC2, MAN1A1, MAN1A2, MAN1B1, MAN1C1, MAN2A1, MAN2A2, MAN2B1, MAN2B2, MANEAL, MANSC1, MAP1B, MAPT, MARCKS, MASP1, MAT2A, MATN2, MATN3, MCAM, MCFD2, MDGA1, MDGA2, MDH1, MDH2, MDK, ME1, MEGF10, MEGF6, MEGF8, MEGF9, MELTF, MERTK, MESD, MET, METRN, METRNL, MFAP2, MFAP4, MFAP5, MFGE8, MGAT1, MGAT2, MGAT5, MGP, MIA, MIA3, MIF, MILR1, MINPP1, MLEC, MMP14, MMP15, MMP17, MMP2, MMRN2, MOG, MOXD1, MRC1, MRC2, MSN, MST1, MSTN, MXRA7, MXRA8, MYOC, NAGA, NAGLU, NAXE, NBL1, NCAM1, NCAM2, NCAN, NDRG4, NDST1, NECTIN1, NECTIN2, NEGR1, NELL1, NELL2, NENF, NEO1, NETO1, NEU1, NFASC, NGFR, NHERF1, NICOL1, NID1, NID2, NIF3L1, NLGN1, NLGN2, NLGN3, NME1-NME2, NOTCH1, NOTCH2, NOTCH3, NPC1, NPDC1, NPEPPS, NPPC, NPTN, NPTX1, NPTX2, NPTXR, NRCAM, NRG3, NRN1, NRN1L, NRP1, NRP2, NRXN1, NRXN2, NRXN3, NSF, NSG1, NT5E, NTM, NTNG1, NTNG2, NTRK2, NTRK3, NUCB1, NUDC, NUDT5, NUTF2, NXPH1, NXPH4, OAF, OGN, OLFM1, OLFM2, OLFML1, OLFML2A, OLFML3, OLR1, OMD, OMG, OPCML, ORM1, ORM2, OSCAR, OSMR, OTUB1, OXR1, OXT, P4HB, PAFAH1B1, PALM, PAM, PAMR1, PAPLN, PAPPA2, PARK7, PBXIP1, PCDH1, PCDH10, PCDH12, PCDH17, PCDH19, PCDH7, PCDH8, PCDH9, PCDHAC2, PCDHB15, PCDHGC3, PCDHGC4, PCDHGC5, PCOLCE, PCP4, PCSK1, PCSK1N, PCSK2, PCSK9, PCYOX1, PDCD6IP, PDGFA, PDGFD, PDGFRB, PDGFRL, PDIA3, PDIA4, PDIA6, PDYN, PEA15, PEBP1, PEBP4, PECAM1, PEDS1-UBE2V1, PENK, PFN1, PGAM1, PGD, PGK1, PGLS, PGLYRP2, PGM1, PGRMC1, PI16, PIANP, PIGR, PIK3IP1, PITHD1, PKD1, PKM, PLA1A, PLA2G15, PLAUR, PLBD2, PLD3, PLD4, PLEKHB1, PLG, PLOD1, PLOD3, PLS3, PLTP, PLXDC1, PLXDC2, PLXNA1, PLXNA3, PLXNA4, PLXNB1, PLXNB2, PLXNB3, PLXND1, PMCH, PNOC, PODN, PODXL2, POFUT4, POMC, POMGNT1, PON1, PON3, POSTN, PPIB, PPIC, PPM1L, PPP3CA, PPT1, PRCP, PRDX2, PRDX3, PRDX5, PRDX6, PRELP, PREP, PRG4, PRKAR1A, PRKAR1B, PRKCSH, PRL, PRNP, PROC, PROCR, PROS1, PROZ, PRRT1, PRRT3, PRSS23, PSAP, PSAT1, PSMA4, PSMA5, PSMB1, PTGDS, PTHLH, PTK7, PTN, PTPRC, PTPRD, PTPRF, PTPRG, PTPRJ, PTPRK, PTPRM, PTPRN, PTPRN2, PTPRR, PTPRS, PTPRZ1, PVALB, PVR, PXDN, PYCARD, PZP, QDPR, QPCT, QSOX1, QSOX2, RAB14, RAB4B, RARRES2, RBP1, RBP3, RCN1, RCN2, RDX, RECK, RELN, RELT, RGMA, RGMB, RGN, RMDN1, RMDN3, RNASE1, RNASE2, RNASE4, RNASE6, RNASET2, RNF13, RNH1, ROBO1, ROBO4, ROR1, RTBDN, RTN4, RTN4R, RTN4RL1, RTN4RL2, RXYLT1, S100A13, S100A9, SAA2-SAA4, SARAF, SBSPON, SCG2, SCG3, SCG5, SCN1B, SCN2B, SCN3B, SCN4B, SCPEP1, SCRG1, SCRN1, SCUBE1, SCUBE2, SCUBE3, SDF4, SEL1L, SELENBP1, SELENOF, SELENOM, SELENOP, SELL, SEMA3A, SEMA3C, SEMA3E, SEMA3G, SEMA4A, SEMA4B, SEMA4C, SEMA4D, SEMA6A, SEMA6B, SEMA6C, SEMA6D, SEMA7A, SERPINA1, SERPINA10, SERPINA3, SERPINA4, SERPINA5, SERPINA6, SERPINA7, SERPINB1, SERPINB6, SERPIND1, SERPINE2, SERPINF1, SERPINF2, SERPING1, SERPINI1, SEZ6L, SEZ6L2, SF3A1, SFRP1, SFRP2, SFRP4, SFTPD, SGCE, SH3BGRL, SH3BGRL3, SHBG, SHH, SHISA5, SHISA6, SIAE, SIGLEC14, SIL1, SIRPA, SLC12A2, SLC38A10, SLC39A10, SLC39A12, SLC3A2, SLC5A5, SLC6A1, SLC8A2, SLIT1, SLIT3, SLITRK1, SLITRK2, SLITRK3, SLITRK4, SLITRK5, SLITRK6, SLPI, SMOC1, SMPDL3A, SMPDL3B, SNCG, SNED1, SOD1, SOD2, SOD3, SORCS1, SORCS2, SORCS3, SORL1, SORT1, SPARC, SPARCL1, SPINK5, SPINT1, SPINT2, SPOCK1, SPOCK2, SPOCK3, SPON1, SPON2, SPP1, SPRING1, SQSTM1, SRGN, SRPX, SSC5D, SST, ST13, ST3GAL6, ST6GAL2, ST6GALNAC1, ST8SIA3, ST8SIA4, ST8SIA5, STAB1, STC1, STC2, STMN1, STX12, STX1A, STX1B, STX7, SUGT1, SULF2, SUMF2, SUSD5, SVIP, SYT1, SYT11, SYT2, TAC1, TAC3, TAFA1, TAFA2, TAFA5, TAGLN, TAGLN2, TAGLN3, TALDO1, TCN2, TENM1, TENM2, TFPI, TFRC, TGFB1, TGFB2, TGFBI, TGFBR3, TGOLN2, THBS1, THBS2, THBS4, THOP1, THSD4, THY1, TIE1, TIMP1, TIMP2, TIMP4, TINAGL1, TKT, TLN1, TM9SF3, TMED4, TMED7, TMEFF2, TMEM132A, TMEM132B, TMEM132C, TMEM132D, TMEM132E, TMEM25, TMEM59L, TMPRSS5, TNFRSF12A, TNFRSF14, TNFRSF1A, TNFRSF21, TNFRSF8, TNFSF12, TNFSF12-TNFSF13, TNFSF13B, TNR, TOLLIP, TPBG, TPI1, TPP1, TPPP3, TRHDE, TRIL, TTR, TWF2, TWSG1, TXN, TXNDC12, TXNDC17, TXNDC5, TYRO3, UBA1, UBQLN2, UGGT1, ULBP2, UNC5A, UNC5B, UNC5C, UNC5D, UQCC4, UST, VAPA, VASN, VAT1L, VCAM1, VCAN, VCL, VEGFC, VGF, VIM, VIP, VIT, VLDLR, VMO1, VNN1, VSIG4, VSTM2A, VSTM2B, VTN, VWA1, VWA7, VWC2, VWC2L, VWF, WBP2, WDR1, WFDC1, WFDC2, WFIKKN2, WIF1, WNT4, WSCD1, XXYLT1, XYLT1, XYLT2, YIPF3, YWHAB, YWHAE, YWHAG, YWHAH, YWHAQ, YWHAZ, ZNF511-PRAP1, ZP2

Column: mmc2.xlsx-bootstrap_AUC-Gene_symbol
Genes (491): A2M, A4GALT, ABI3BP, ACHE, ACVR1B, ACYP2, ADAM11, ADAM17, ADAM23, ADAM9, ADAMTS3, ADAMTS8, ADAMTSL4, ADGRB1, ADGRB2, ADGRG1, ADGRL1, ADM, AEBP1, AGRN, AHNAK, ALCAM, ALDH1A1, ANGPTL1, ANGPTL2, ANGPTL4, ANPEP, AOC3, AP1B1, AP2B1, APCS, APLP1, APMAP, APOB, APOD, APOM, ARMH4, ART3, ASPH, ASTN1, ATP1A3, B3GALNT1, B3GAT3, B3GNT2, BASP1, BLMH, BMP7, BST1, BTN2A1, C1QA, C1QB, C1QC, C1QL3, C4BPA, C4BPB, C7, CA4, CACNA2D1, CACNA2D2, CACNA2D3, CADM2, CADM3, CALY, CAMK2A, CAMK2B, CAMK2G, CANT1, CARTPT, CBLN2, CBLN4, CBR1, CCER2, CCK, CCN2, CCN3, CD163, CD200, CD320, CD5L, CD83, CD84, CD9, CD99L2, CDH10, CDH13, CDH18, CDH2, CDH4, CDH5, CDH6, CDH7, CDH8, CDH9, CEL, CEMIP, CFL1, CGREF1, CHGA, CHL1, CHPF, CHRDL1, CHST1, CHST3, CKB, CKMT1A, CKMT1B, CNTN3, CNTN4, CNTN5, CNTNAP2, CNTNAP5, COL12A1, COL15A1, COL16A1, COL1A2, COL21A1, COL28A1, COL5A2, COL6A2, COL6A3, CPAMD8, CPB2, CPE, CPLX2, CPN1, CPN2, CPXM1, CRB2, CRELD1, CRELD2, CRTAC1, CSF1R, CSF2RA, CSPG4, CSPG5, CSRP1, CST3, CTSC, CX3CL1, CXADR, CYCS, DCBLD2, DCC, DDAH1, DDB1, DDR1, DLD, DLK2, DLST, DPP3, DPP6, DSCAML1, DSTN, ECM2, EFEMP2, EFNA3, EFNB1, EFNB2, EFNB3, ENDOD1, ENPP2, ENPP5, EPHA10, EPHA4, EPHA5, EPHA7, EPHB3, ESAM, EXTL2, EZR, F13B, F5, FAIM2, FAM20C, FAM234B, FAM3C, FBLN1, FBN1, FCGBP, FCN3, FETUB, FGA, FGB, FGFBP2, FGFR2, FGL2, FMOD, FOLR1, FREM2, FRRS1L, FRZB, FSCN1, FSTL3, FTL, FUCA2, GABARAPL2, GALNS, GALNT1, GALNT10, GALNT15, GAP43, GAS6, GBA1, GC, GDA, GDF15, GFRA2, GFRA3, GGCT, GGT7, GLG1, GOLIM4, GPC4, GPI, GPLD1, GRB2, GSR, GSS, GSTO1, HAPLN2, HEBP2, HEG1, HPRT1, HS6ST3, HSPA13, HSPA1B, HSPA2, HTRA1, ICAM5, IFNAR1, IGFBP3, IGFBP5, IGFBP6, IGFBP7, IGFBPL1, IGSF21, IL1RAPL1, IMPA1, ISLR2, ITIH2, ITM2C, JAM2, KIAA0319, KIAA1549L, KLK10, KLK11, KRT10, KRT14, KRT16, KRT5, KRT6A, L1CAM, LAMB1, LAMP1, LAMP5, LCAT, LDHA, LDHB, LDLR, LFNG, LGALS1, LGALS3, LRFN2, LRP11, LRP8, LRTM2, LTBP3, LTBP4, LUZP2, LYNX1, MAG, MAMDC2, MAN1A1, MAN2A1, MAN2A2, MAN2B1, MANEAL, MANSC1, MARCKS, MATN2, MCFD2, MDGA2, MDK, ME1, MEGF6, MEGF8, METRN, METRNL, MFAP5, MGP, MIA, MILR1, MLEC, MMP14, MMP17, MMP2, MXRA8, NAGA, NAGLU, NAXE, NCAN, NDST1, NECTIN1, NEGR1, NELL1, NELL2, NEO1, NETO1, NICOL1, NPDC1, NPTX2, NPTXR, NRCAM, NRN1, NRP1, NRXN1, NRXN3, NSF, NTM, NTNG1, NTRK2, NTRK3, NUCB1, NUTF2, OGN, OLFML1, OMD, OPCML, OXR1, P4HB, PAFAH1B1, PALM, PAM, PCDH1, PCDH10, PCDH17, PCDH19, PCDH7, PCDH8, PCDHAC2, PCDHGC5, PCOLCE, PCSK1, PCSK2, PDGFA, PDGFRB, PEBP1, PECAM1, PEDS1-UBE2V1, PGM1, PI16, PIANP, PITHD1, PKM, PLTP, PLXDC1, PLXNA1, PMCH, PNOC, PODN, PON1, PON3, PPP3CA, PPT1, PRCP, PRELP, PREP, PRKAR1A, PRKAR1B, PRKCSH, PRL, PROS1, PROZ, PRRT1, PRRT3, PRSS23, PSMA4, PTHLH, PTPRC, PTPRF, PTPRG, PTPRN, PTPRN2, PTPRR, PTPRS, PZP, QDPR, QPCT, RARRES2, RDX, RELT, RGMA, RGMB, RMDN1, RNASE1, RNH1, ROBO1, RTN4RL1, RTN4RL2, RXYLT1, S100A13, SCG2, SCG3, SCN2B, SCN3B, SCUBE1, SEL1L, SELENBP1, SELENOP, SEMA3C, SEMA3G, SEMA4C, SERPINA4, SERPINA5, SERPINB1, SERPINI1, SEZ6L, SEZ6L2, SFRP4, SFTPD, SGCE, SHBG, SIAE, SLC39A10, SLC8A2, SLITRK1, SLITRK4, SLITRK5, SLITRK6, SLPI, SMPDL3B, SNED1, SORCS1, SPARCL1, SPOCK2, SPRING1, SQSTM1, SRPX, SSC5D, SST, ST6GALNAC1, ST8SIA3, STAB1, STMN1, STX1A, STX1B, SUSD5, SVIP, SYT1, TAC3, TAFA1, TAFA2, TALDO1, TCN2, TFPI, THBS2, THBS4, THSD4, THY1, TIMP1, TIMP2, TLN1, TM9SF3, TMED7, TMEFF2, TMEM132A, TMEM132B, TMEM132D, TMEM132E, TNFRSF12A, TNFRSF21, TPBG, TRIL, TTR, TWSG1, TYRO3, UGGT1, UNC5A, UNC5C, UNC5D, VAPA, VGF, VIP, VIT, VSTM2A, VSTM2B, VWC2, VWC2L, WBP2, WFDC2, XYLT2
